Paper: PMC8526379
Gene lists read by software from the paper's tables and supplementary files (Rummagene). Names were converted to human gene symbols, whatever the organism studied; row order is not kept.

Column: ACER-45-1747-s002.docx-0-Supplementary_Table_1_List_of_primers_for_human_reverse_transcription_PCR_RTPCR
Caption: annealing/extension (57–58°C, 1 min), and melt curve. The primer sequences are presented in Table **S1**  Table S1  Click here for additional data file
Genes (49): ACTB ADAM17 CCL13 CCL19 CCL2 CCL3 CCL4 CCL5 CCL7 CCL8 CCR1 CCR2 CXCL10 CXCL12 CXCL8 CXCR1 CXCR2 CXCR3 CXCR4 HMGB1 IKBKB IKBKG IL1B IL1R1 IL1RN IL6 IL6R IRF3 MYD88 NFKB1 NFKB2 NFKBIA NFKBIB NFKBIE REL RELA RELB TICAM1 TLR1 TLR2 TLR3 TLR4 TLR5 TLR6 TLR7 TLR8 TLR9 TNF TNFRSF1A
